Paper: PMC3983006
Source: Rummagene, which extracts columns of genes from supplementary tables. Genes are given as human symbols even where the study used another organism, and not in the table's order.

Column: ac500153a_si_002.xlsx-cell_line_specific_proteins-Gene_Symbol
Caption: ac500153a_si_002.xlsx
Genes (491): ABAT, ABCB6, ABCB7, ACAA1, ACADS, ACSL5, ADPGK, AGR2, AKR1C2, AKR1D1, AKT1, ALAD, ALDH1A1, ALDH1A3, ALDH1B1, ALDH2, ALDH4A1, ALG9, ALPG, ANPEP, ANTXR2, ANXA2, ANXA8L1, APOA1, APP, ARF3, ARHGAP1, ARHGAP35, ARID5A, ARL6IP5, ASB17, ATP1A1, ATP6V1B1, AZGP1, BANP, BARD1, BASP1, BCAS1, BCAT1, BCL7C, BIRC5, BOLA1, BOLA3, BRD3, C1GALT1C1, C1orf21, C3, CA12, CA2, CALB2, CALD1, CAMSAP3, CAPN7, CAPS, CASP14, CASP6, CBR3, CCDC117, CD109, CD74, CDH3, CDK6, CDKN2A, CEACAM1, CELSR2, CENPE, CES1, CFL1, CGAS, CGREF1, CHLSN, CHRAC1, CLIC3, CLMN, CMBL, CNDP2, CNN2, CNOT9, COL17A1, COL6A1, COLGALT1, COPZ1, COQ8A, COQ8B, CPT2, CPVL, CRIP2, CSPG4, CSTF2, CTSB, CUX2, CWC25, CYB5A, CYB5R3, CYP27A1, CZIB, DCPH1, DCTPP1, DCUN1D1, DDX24, DDX55, DECR1, DHPS, DHRS1, DHRS2, DHRS3, DHRSX, DHTKD1, DIS3L, DLAT, DLST, DNAJC5, DNMBP, DNTTIP1, DOCK9, DSG2, DSG3, DST, DTNB, DUSP8, ECHS1, ECI1, EEA1, EEF1A2, EFHD1, EFR3A, EGFR, EHD2, EIF4G3, ELAPOR1, EMC1, EMC2, EMC4, EMC8, EML1, EMP3, EPB41, EPB41L5, EPC2, ERBB2, ERBIN, ERCC2, ERGIC1, ERLIN2, EXOC1, EXOC4, EXOG, F11R, FAM9A, FANCI, FAT2, FBP2, FDXR, FGD4, FGFBP1, FHOD1, FKBP10, FKBP14, FKBP8, FLNC, FMNL1, FOXK2, FRG1, FRMD4A, FXN, FYCO1, GCSH, GDPD3, GET4, GFPT1, GFRA1, GGA2, GGH, GLA, GLDC, GLRX, GLS, GLUD2, GLYATL2, GLYR1, GMPPB, GNAI3, GNAO1, GNPAT, GPCPD1, GPNMB, GPT2, GPX1, GRB7, GREB1, GSK3B, GSTM1, GTF3C2, GTF3C5, H1-5, H2AC21, HARS2, HEATR6, HELLS, HERC5, HLA-A, HLA-C, HMGB1, HMGN5, HS2ST1, HSD17B11, HSPA4L, HSPB1, HUS1, IFIT1, IFIT3, IGF2BP1, IL18, IMPDH1, INO80E, INSR, IRGQ, ISG20L2, ISOC1, ITGA6, ITGB4, ITPRIP, IVL, JMJD1C, KCTD12, KMO, KRI1, KRT14, KRT5, KRT9, LACTB, LACTB2, LAMA3, LAMC2, LAMP1, LANCL2, LAPTM5, LCN2, LDAH, LDHB, LDLRAP1, LGALS3BP, LIG4, LIMCH1, LOXL2, LRRC42, LRRC45, LUZP1, LY6D, LYPLA1, MAFF, MAGEA6, MANBA, MAOA, MAP1B, MAPK13, MAPT, MCAM, MCCC1, MED23, MEF2D, MFN2, MGP, MGST3, MIDEAS, MIEN1, MIF, MIS18BP1, MMGT1, MOCOS, MPZL2, MSRB2, MT-CO2, MTDH, MTMR9, MTPN, MUC5B, MVP, MYD88, MYEF2, MYO1B, MYO1D, NCAM2, NCCRP1, NDUFB11, NEBL, NECTIN4, NES, NF1, NFX1, NHERF1, NLRP2, NNT, NPC1, NPEPL1, NQO1, NRP1, NSD1, NSUN4, NT5E, NUBP1, NUDT4, NUP155, OAS1, OASL, OCA2, OCIAD2, OMA1, OS9, OTUB1, P4HA1, PADI2, PAPSS1, PARD6B, PATJ, PAXX, PBDC1, PDE4D, PDHX, PDLIM4, PFN2, PHGDH, PHYHD1, PIBF1, PIK3R2, PISD, PKP2, PLAT, PLAU, PLCD1, PLCG2, PLEK2, PLOD3, PMVK, PNKD, PODXL, PPL, PPM1B, PPM1D, PPM1F, PPP1R2, PPP4R3B, PRC1, PRCP, PREX1, PRMT6, PROCR, PRXL2A, PRXL2B, PSAT1, PSMD5, PSME2, PSPH, PTEN, PTGFRN, PTMS, PTPN1, PTPRA, RAB29, RAB3B, RAB3D, RAI14, RALA, RAP2B, RARRES1, RBM3, RBMS1, RBP1, RC3H1, RCL1, RCN3, RCSD1, RDH10, RFC1, RFTN1, RHOG, RNASET2, RNPEP, RPRD1A, RPS6KB1, RRAS2, RSF1, RSU1, S100A10, S100A7, S100A8, SACK1B, SACK1H, SACM1L, SCIN, SCRIB, SCYL1, SDCBP, SEL1L, SELENBP1, SEMA4C, SENP1, SEPHS1, SERPINB6, SERPINB9, SERPINE1, SH2D4A, SH3BGRL2, SH3BP4, SH3KBP1, SH3PXD2B, SHOC2, SIPA1, SIVA1, SKA2, SLC16A1, SLC18B1, SLC25A4, SLC25A6, SLC26A2, SLC27A2, SLC30A1, SLC39A1, SLC39A10, SLC3A2, SLC44A2, SLC7A2, SLC7A5, SMARCA2, SMURF2, SORBS1, SORT1, SRM, SRPRB, ST3GAL4, ST6GAL1, STAG2, STARD10, STEAP4, STIP1, STOM, STX6, SULT1A1, SULT2B1, SUSD2, SYMPK, SYTL1, SYTL2, TAB1, TACC1, TACSTD2, TAP1, TAPBP, TBL2, TCEAL6, TGFB1I1, TGM2, THOC2, THOC5, TJP2, TMEM106B, TMEM33, TMEM70, TMOD1, TMUB2, TMX4, TNRC6B, TPD52, TRABD, TRIM3, TRMT5, TSPO, TXNIP, UBAC2, UBASH3B, UBE2L3, UBXN4, UCHL1, UFL1, UFSP2, UGDH, ULK1, UQCR10, USP13, USP32, VGLL1, VPS13A, WIPF2, WRAP53, YAP1, YEATS2, ZC2HC1A, ZDHHC20, ZFYVE1, ZNF768, ZSWIM9
